Gene lists read by software from the paper's tables and supplementary files (Rummagene). Names were converted to human gene symbols, whatever the organism studied; row order is not kept.

Genes (5): SCARB1, CYP7A1, LDLR, CYP8B1, ATF3
Column: NIHMS1653937-supplement-1653937_SourceExtDataFig2.xls-2i-Unnamed_1; NIHMS1653937-supplement-1653937_SourceExtDataFig3.xls-3g-Unnamed_1; NIHMS1653937-supplement-1653937_SourceDataFig6.xls-6b-Unnamed_1; NIHMS1653937-supplement-1653937_SourceDataFig6.xls-6t-Unnamed_1

Paper: PMC7856821
